Paper: PMC10045991
Gene lists read by software from the paper's tables and supplementary files (Rummagene). Names were converted to human gene symbols, whatever the organism studied; row order is not kept.

Column: biomedicines-11-00949.nxml--Genes
Caption: mRNA in normal mice was defined as 1. The primers used are shown in **Table 1**  Primer sequences used for qPCRBLCRANTESMCP-1IP-10TNF-αIL-1βIL-6TGF-β1pro (α1) I collagenIFN-γIL-21IL-4IL-10IL-2 [21]Tim-3C3aC5aC3C5C3aR [21]C5aR [22]GAPDH
Genes (11): C3 C5 CCL2 CCL5 CXCL10 CXCL13 GAPDH HAVCR2 IL10 IL4 IL6
